Gene lists read by software from the paper's tables and supplementary files (Rummagene). Names were converted to human gene symbols, whatever the organism studied; row order is not kept.

Genes (5): CLDN3, IL10, IL6, MUC2, TJP1
Column: Table1.docx-2-Protein_name

Paper: PMC13747860
